Source: Rummagene, which extracts columns of genes from supplementary tables. Genes are given as human symbols even where the study used another organism, and not in the table's order.

Genes (10): CREB1 MAP2K3 MAP2K6 MAP2K7 MAPK1 MAPK3 MAPK8 RPS6KA1 RPS6KA3 RPS6KA4
Column: 42003_2025_8213_MOESM4_ESM.xlsx-Fig_2h-Fig_2h

Paper: PMC12095521
